Source: Rummagene, which extracts columns of genes from supplementary tables. Genes are given as human symbols even where the study used another organism, and not in the table's order.

Genes (1025): A2M, ABCA5, ABHD16B, ABL1, ACAD10, ACAD9, ACADVL, ACBD4, ACD, ACOT6, ACOT8, ACP1, ACP3, ACSF3, ACSL5, ACSS2, ADAD2, ADAM10, ADAM32, ADAMTS12, ADAMTS14, ADAMTS4, ADAMTS9, ADAR, ADAT1, ADCY6, ADGRD1, ADGRE1, ADGRF5, ADGRG2, ADGRG3, ADGRG6, ADGRL4, ADIPOR2, ADNP, ADNP2, ADPRHL1, ADPRM, AEN, AFM, AGMO, AGRN, AIRE, AK9, AKAP11, AKAP13, AKAP9, ALDH16A1, ALOX5AP, ALPK1, ALPK2, ANAPC1, ANGEL1, ANK1, ANKEF1, ANKLE2, ANKRD12, ANKRD39, ANPEP, AOAH, AP3B2, AP4E1, API5, APLNR, APOA5, APOB, APOBEC1, AQP11, ARHGAP22, ARHGAP23, ARHGAP27, ARHGAP29, ARHGAP31, ARHGAP35, ARHGEF10, ARHGEF11, ARHGEF26, ARSA, ASB16, ASB9, ASGR2, ASXL3, ATF4, ATF7IP, ATF7IP2, ATG13, ATG2B, ATG4B, ATIC, ATM, ATP10B, ATP13A4, ATP6V0A2, ATP6V1C2, AURKAIP1, AWAT2, AXIN1, BAZ1B, BBS10, BCL9L, BCLAF3, BCO1, BCOR, BCR, BDP1, BEND7, BEST2, BIN1, BIN2, BLTP3A, BMS1, BOD1L1, BPI, BRD10, BSN, BSND, BTNL9, C10orf71, C10orf90, C16orf46, C1QTNF6, C1orf116, C1orf198, C20orf96, C2CD3, C4BPA, C4orf46, C5, C5orf15, C6orf163, C6orf58, C8B, C9orf43, CABYR, CACNA1F, CACNA1I, CALD1, CALY, CAMSAP1, CAPRIN2, CARNS1, CASKIN2, CASP8AP2, CASR, CASS4, CASZ1, CATSPERD, CC2D1A, CCDC102A, CCDC107, CCDC110, CCDC14, CCDC154, CCDC191, CCDC80, CCDC82, CCDC88B, CCK, CCN3, CCNK, CCP110, CCR7, CD38, CD48, CDC25B, CDC42BPG, CDC45, CDCA7L, CDH1, CDH17, CDHR2, CDK6, CDON, CENPE, CENPU, CEP120, CEP126, CEP131, CEP164, CEP290, CEP55, CEP63, CERS4, CFAP251, CFAP65, CFAP95, CHAF1B, CHD3, CHD6, CHGB, CHTF18, CIC, CIMAP1B, CIP2A, CIZ1, CKAP2L, CKAP5, CKMT2, CLDN19, CLEC3B, CLEC4F, CLGN, CLRN3, CNGA1, CNGA2, CNGB1, CNOT12, CNTLN, CNTNAP4, CNTRL, COL10A1, COL13A1, COL15A1, COL27A1, COL4A2, COL4A4, COL4A6, COL5A2, COL6A6, COL9A1, COQ3, CPA1, CPB1, CRACR2A, CREB3L4, CREBBP, CROT, CRYBG3, CSF1, CSF1R, CSF2RA, CSF3R, CSMD2, CTBP2, CTH, CTU2, CUL9, CXCR3, CYB5R3, CYB5R4, CYP17A1, CYP26A1, CYP2R1, DAB1, DBF4, DCLRE1A, DCST1, DCUN1D3, DDIAS, DDR1, DDX20, DDX56, DENND3, DENND4C, DGKH, DHCR24, DHX9, DISP2, DKK3, DLGAP5, DLL1, DMBT1, DMXL1, DNA2, DNAJC5G, DNMT1, DNTTIP2, DOK1, DOP1A, DOP1B, DPH2, DPH7, DPP10, DPP7, DPY19L1, DRC1, DRC11, DRC7, DSC2, DSC3, DSEL, DSG2, DUSP16, DYSF, E2F7, E2F8, ECD, EDC4, EDN3, EFCAB6, EHHADH, EIF4ENIF1, ELF4, ELL2, ELOVL4, EMILIN2, ENGASE, ENOPH1, ENPP3, EP300, EPAS1, EPB42, ERCC6, ERCC6L, ERI2, ERMARD, ERP27, ESAM, ESR1, ESYT2, ETAA1, ETS2, ETV2, EVC2, EVPL, EXO1, F2RL1, F5, F8, FAAP24, FAM114A1, FAM120B, FAM171A2, FAM184B, FAM20C, FAM89B, FANCG, FAR2, FASN, FASTKD4, FBF1, FBH1, FBLIM1, FBXO31, FBXO42, FDPS, FERMT1, FEZF2, FGA, FGB, FGD6, FHIP1A, FHIP2A, FHIP2B, FKBP6, FLVCR1, FLVCR2, FN3K, FREM2, FSCN2, FTSJ3, FURIN, FYCO1, GAA, GAB3, GABRD, GABRG1, GAK, GAL3ST4, GALNT15, GALNT5, GAPDHS, GARIN2, GAS2L2, GCM2, GCNT1, GDA, GEN1, GET4, GGNBP2, GJA4, GK5, GLDC, GLE1, GLMN, GLTPD2, GMIP, GOLGA1, GOLGB1, GORASP1, GPA33, GPAA1, GPALPP1, GPATCH1, GPATCH8, GPLD1, GPR15, GPR156, GPR171, GPR183, GPRASP2, GPRIN1, GRAMD1C, GRB7, GSTCD, GTPBP3, GTSE1, GUCA2B, GUCY2C, GYS1, HABP2, HACD3, HASPIN, HAUS5, HCAR1, HCN3, HDHD3, HEATR9, HECW1, HEPHL1, HGSNAT, HIVEP2, HIVEP3, HMGXB4, HOGA1, HORMAD2, HSD17B13, HSD17B8, HSPA14, HTT, HYAL4, ICA1L, ICAM2, IFIH1, IGF2R, IGSF1, IGSF8, IHO1, IL17RC, IL22RA1, IL22RA2, ILKAP, INHBC, INO80, INPP4B, INPP5E, INPP5J, INTU, IQCH, IQCN, IRF6, ISG20L2, ISM2, ITFG1, ITGB6, ITIH4, ITPK1, JAML, JCAD, JHY, JMJD4, KANK1, KANSL2, KARS1, KATNIP, KCNA10, KCND3, KCNK5, KCTD19, KDM4C, KDM8, KIAA0319L, KIAA0586, KIAA0753, KIAA1328, KIAA1614, KIAA1671, KITLG, KLC2, KLF1, KLF11, KLHDC3, KLHDC4, KMT2C, KMT2E, KRT14, KRT19, KRT36, KRT84, L2HGDH, L3MBTL3, LAMA1, LAMA3, LAMC3, LARP1B, LATS1, LAYN, LCMT2, LCT, LDLRAD1, LEP, LEPR, LGALS12, LGALS3BP, LIG3, LINS1, LLGL1, LMTK2, LNPEP, LPIN1, LPO, LRP4, LRRC18, LRRC3, LRRC3C, LRRC56, LRRC63, LRRC66, LRRCC1, LRRK2, LSG1, LTBP1, LTF, LVRN, MAGI1, MAK, MAML2, MAN1A1, MAN2C1, MANSC1, MAP1B, MARF1, MAST1, MAST4, MATN4, MBOAT2, MC2R, MCCC1, MCF2L, MCM3AP, MCM9, ME3, MECR, MED9, MEGF6, MELK, MERTK, METTL26, MFAP3, MFHAS1, MGA, MGARP, MGAT4A, MIB2, MICU2, MIGA1, MITD1, MKI67, MLH3, MMP28, MNMIP1, MOK, MORC3, MPDZ, MPHOSPH6, MPHOSPH9, MPL, MPO, MPPE1, MROH2B, MRPL15, MRPS30, MRPS31, MRTFB, MSH3, MST1, MST1R, MTBP, MTHFR, MTRR, MTUS2, MYBBP1A, MYBPC2, MYBPC3, MYCL, MYCT1, MYO16, MYO18B, MYO1C, MYO1H, MYO5C, MYO9A, MYOCD, MYOF, MYOT, MYOZ1, MYOZ3, MYRF, N4BP2L2, NAP1L4, NAPEPLD, NARF, NASP, NAV3, NBEAL1, NCAPH, NCBP3, NCKAP5, NDRG1, NEK2, NEK4, NEMP2, NFATC2IP, NFX1, NIBAN1, NLRC3, NLRC5, NLRP3, NME8, NMUR2, NOD2, NOL11, NOTCH3, NOXO1, NPHP4, NPR1, NPVF, NQO2, NRDE2, NSD3, NSUN2, NTN5, NUB1, NUP133, NUP210, NUP210L, NUP88, NUTM1, ODF2L, OGFR, OIP5, OIT3, OLFM4, ORC6, OS9, OSBPL7, OSGIN1, OSMR, OTOP1, OTUD3, OXR1, PACS2, PADI1, PADI4, PAH, PARD6B, PARP2, PBXIP1, PCARE, PCDH12, PDCD11, PDCD1LG2, PDCD6IP, PDE3B, PDE4A, PEAK1, PEBP4, PER1, PEX1, PEX14, PGCKA1, PGLYRP2, PHKG1, PHLDB2, PHLPP2, PHOSPHO2, PHRF1, PIEZO2, PIGG, PIGV, PIK3C2G, PITHD1, PKD1, PKHD1, PKLR, PLA2G10, PLA2G4D, PLA2R1, PLAA, PLB1, PLBD1, PLCD4, PLCH1, PLEKHA8, PLEKHG1, PLEKHG2, PLEKHG4, PLIN5, PM20D1, PMFBP1, PMPCA, PMS1, PMVK, POC1A, POC1B, POLA2, POLL, POLN, POP1, POU2AF2, PPM1E, PPM1F, PPOX, PPP1R10, PPP1R13B, PPP1R26, PPRC1, PPWD1, PRCP, PRDM1, PRDM13, PRODH2, PROS1, PRRT3, PRSS27, PRUNE2, PSIP1, PSMG3, PTK2, PTPN6, PTPRB, PTPRN, PTPRZ1, PTX3, PUS10, PXMP4, QPCT, QRSL1, RALGAPA2, RASGEF1A, RASGEF1C, RB1CC1, RBKS, RBL2, RBM44, RDH12, RECK, RELCH, RELN, RESF1, RETREG2, REXO1, REXO2, RFFL, RFWD3, RFX7, RGR, RGS3, RHEBL1, RIF1, RIN1, RINL, RMP64, RNF151, RNF157, RNF17, RNF215, RNF32, RORC, ROS1, RPGR, RPGRIP1L, RPUSD3, RPUSD4, RRP1B, RSF1, RSPH6A, RSRP1, RTL9, RUSC2, RUSF1, SCAF11, SCAPER, SCCPDH, SCLT1, SCML2, SCN10A, SCN11A, SCO1, SCPEP1, SDC1, SDF4, SDK1, SEC16A, SEC16B, SEMA4B, SEMA7A, SENP6, SERPINF1, SERPINI2, SETD7, SETX, SFTPB, SFTPC, SGPP1, SGSM2, SH3D19, SHD, SHTN1, SIGLEC15, SIRAL2, SKIC3, SKOR1, SLA2, SLC13A2, SLC13A3, SLC16A14, SLC18A1, SLC22A14, SLC25A28, SLC27A1, SLC35E4, SLC38A10, SLC39A12, SLC39A4, SLC3A1, SLC41A3, SLC44A4, SLC51A, SLC5A8, SLC7A1, SLC9A1, SLCO1C1, SLIT1, SMARCA5, SMOC1, SMYD1, SMYD5, SNX11, SORBS3, SPART, SPATA6L, SPDL1, SPRTN, SPTA1, SPTY2D1, SRFBP1, SSH2, ST14, ST6GALNAC2, STAP2, STEAP4, STK10, STK33, STK36, STPG1, STRA6, STX3, STYK1, STYXL1, STYXL2, SUCO, SWT1, SYCP2, SYDE2, SYN2, SYNC, SYNE3, SYT16, SYTL1, SZT2, TACC2, TARBP1, TARS1, TASOR, TBC1D17, TBC1D2, TBC1D30, TBC1D31, TBCCD1, TCL1A, TCOF1, TCTN3, TDG, TDRD1, TDRD7, TDRD9, TEDC1, TELO2, TEP1, TERF2, TET2, TEX11, TEX28, TFRC, TG, THADA, THBD, THEMIS, THEMIS2, THNSL2, THSD1, TICRR, TIFA, TIGD5, TIMELESS, TIMM29, TJAP1, TJP3, TLR3, TM7SF2, TM9SF4, TMEM116, TMEM175, TMEM218, TMEM219, TMEM41B, TMEM52B, TMEM81, TMEM97, TMPRSS15, TMPRSS7, TMPRSS9, TNC, TNF, TNFRSF1A, TNFRSF1B, TNRC18, TNS4, TOMM34, TONSL, TOPAZ1, TOPBP1, TOR1AIP1, TP53BP1, TPMT, TRAK2, TRANK1, TRARG1, TRIM45, TRIM67, TRIO, TRMT1, TRMT61A, TROAP, TRPM6, TRPS1, TRPV4, TSC22D2, TSEN54, TSGA10IP, TSLIG3C, TTC17, TTC21A, TTC21B, TTC3, TTC8, TTF1, TTI1, TTI2, TUBGCP2, TUBGCP3, TUBGCP4, TUBGCP6, TUT7, TXNDC11, TYK2, TYRO3, UACA, UBA7, UBASH3A, UBN1, UBXN1, UBXN10, UMODL1, UPK3B, URB1, USP1, USP36, USP42, USP43, VCF1, VGF, VIL1, VIPR1, VPS50, VWA5B2, VWF, WARS1, WDFY4, WDHD1, WDR27, WDR73, WDR76, WDR90, WDR97, WEE2, WNK3, WNK4, WRAP53, WRN, WWC1, XDH, XKR4, XPNPEP3, XRCC5, XYLT1, ZBTB24, ZBTB40, ZC3H12C, ZC3H14, ZC3H3, ZDHHC4, ZG16, ZHX3, ZMYM3, ZNF202, ZNF217, ZNF23, ZNF280D, ZNF318, ZNF408, ZNF451, ZNF503, ZNF518A, ZNF541, ZNF593, ZNF689, ZNF692, ZNF710, ZNF76, ZNF839, ZNFX1, ZSWIM2, ZSWIM3
Column: mmc6.xlsx-Table_S5-Unnamed_80

Genes (1028): A2M, ABCA5, ABHD16B, ABL1, ACAD10, ACAD9, ACADVL, ACBD4, ACD, ACOT6, ACOT8, ACP1, ACP3, ACSF3, ACSL5, ACSS2, ACTL10, ADAD2, ADAM10, ADAM32, ADAMTS12, ADAMTS14, ADAMTS4, ADAMTS9, ADAR, ADAT1, ADCY6, ADGRD1, ADGRE1, ADGRF5, ADGRG2, ADGRG3, ADGRG6, ADGRL4, ADIPOR2, ADNP, ADNP2, ADPRHL1, ADPRM, AEN, AFM, AGMO, AGRN, AIRE, AK9, AKAP11, AKAP13, AKAP9, ALDH16A1, ALOX5AP, ALPK1, ALPK2, ANAPC1, ANGEL1, ANK1, ANKEF1, ANKLE2, ANKRD12, ANKRD39, ANPEP, AOAH, AP3B2, AP4E1, API5, APLNR, APOA5, APOB, APOBEC1, AQP11, ARHGAP22, ARHGAP23, ARHGAP27, ARHGAP29, ARHGAP31, ARHGAP35, ARHGEF10, ARHGEF11, ARHGEF26, ARSA, ASB16, ASB9, ASGR2, ASXL3, ATF4, ATF7IP, ATF7IP2, ATG13, ATG2B, ATG4B, ATIC, ATM, ATP10B, ATP13A4, ATP6V0A2, ATP6V1C2, AURKAIP1, AWAT2, AXIN1, BAZ1B, BBS10, BCL9L, BCLAF3, BCO1, BCOR, BCR, BDP1, BEND7, BEST2, BIN1, BIN2, BLTP3A, BMS1, BOD1L1, BPI, BRD10, BSN, BSND, BTNL9, C10orf71, C10orf90, C16orf46, C1QTNF6, C1orf116, C1orf198, C20orf96, C2CD3, C4BPA, C4orf46, C5, C5orf15, C6orf163, C6orf58, C8B, C9orf43, CABYR, CACNA1F, CACNA1I, CALD1, CALY, CAMSAP1, CAPRIN2, CARNS1, CASKIN2, CASP8AP2, CASR, CASS4, CASZ1, CATSPERD, CC2D1A, CCDC102A, CCDC107, CCDC110, CCDC14, CCDC154, CCDC191, CCDC39, CCDC80, CCDC82, CCDC88B, CCK, CCNK, CCP110, CCR7, CD38, CD48, CDC25B, CDC42BPG, CDC45, CDCA7L, CDH1, CDH17, CDHR2, CDK6, CDON, CENPE, CENPU, CEP120, CEP126, CEP131, CEP164, CEP290, CEP55, CEP63, CERS4, CFAP251, CFAP65, CFAP95, CHAF1B, CHD3, CHD6, CHGB, CHTF18, CIC, CIMAP1B, CIP2A, CIZ1, CKAP2L, CKAP5, CKMT2, CLDN19, CLEC3B, CLEC4F, CLGN, CLRN3, CNGA1, CNGA2, CNGB1, CNOT12, CNTLN, CNTNAP4, CNTRL, COL10A1, COL13A1, COL15A1, COL27A1, COL4A2, COL4A4, COL4A6, COL5A2, COL6A6, COL9A1, COQ3, CPA1, CPB1, CRACR2A, CREB3L4, CREBBP, CROT, CRYBG3, CSF1, CSF1R, CSF2RA, CSF3R, CSMD2, CTBP2, CTH, CTU2, CUL9, CXCR3, CYB5R3, CYB5R4, CYP17A1, CYP26A1, CYP2R1, DAB1, DBF4, DCLRE1A, DCST1, DCUN1D3, DDIAS, DDR1, DDX20, DDX56, DENND3, DENND4C, DGKH, DHCR24, DHX9, DISP2, DKK3, DLGAP5, DLL1, DMBT1, DMXL1, DNA2, DNAJC5G, DNMT1, DNTTIP2, DOK1, DOP1A, DOP1B, DPH2, DPH7, DPP10, DPP7, DPY19L1, DRC1, DRC11, DRC7, DSC2, DSC3, DSEL, DSG2, DUSP16, DYSF, E2F7, E2F8, ECD, EDC4, EDN3, EFCAB6, EHHADH, EIF4ENIF1, ELF4, ELL2, ELOVL4, EMILIN2, ENGASE, ENOPH1, ENPP3, EP300, EPAS1, EPB42, ERCC6, ERCC6L, ERI2, ERMARD, ERP27, ESAM, ESR1, ESYT2, ETAA1, ETS2, ETV2, EVC2, EVPL, EXO1, F2RL1, F5, F8, FAAP24, FAM114A1, FAM120B, FAM171A2, FAM184B, FAM20C, FAM89B, FANCG, FAR2, FASN, FASTKD4, FBF1, FBH1, FBLIM1, FBXO31, FBXO42, FDPS, FERMT1, FEZF2, FGA, FGB, FGD6, FHIP1A, FHIP2A, FHIP2B, FKBP6, FLVCR1, FLVCR2, FN3K, FREM2, FSCN2, FTSJ3, FURIN, FYCO1, GAA, GAB3, GABRD, GABRG1, GAK, GAL3ST4, GALNT15, GALNT5, GAPDHS, GARIN2, GAS2L2, GCM2, GCNT1, GDA, GEN1, GET4, GGNBP2, GJA4, GK5, GLDC, GLE1, GLMN, GLTPD2, GMIP, GOLGA1, GOLGB1, GORASP1, GPA33, GPAA1, GPALPP1, GPATCH1, GPATCH8, GPLD1, GPR15, GPR156, GPR171, GPR183, GPRASP2, GPRIN1, GRAMD1C, GRB7, GSTCD, GTPBP3, GTSE1, GUCA2B, GUCY2C, GYS1, HABP2, HACD3, HASPIN, HAUS5, HCAR1, HCN3, HDHD3, HEATR9, HECW1, HEPHL1, HGSNAT, HIVEP2, HIVEP3, HMGXB4, HOGA1, HORMAD2, HSD17B13, HSD17B8, HSPA14, HTT, HYAL4, ICA1L, ICAM2, IFIH1, IGF2R, IGSF1, IGSF8, IHO1, IL17RC, IL22RA1, IL22RA2, ILKAP, INHBC, INO80, INPP4B, INPP5E, INPP5J, INTU, IQCH, IQCN, IRF6, ISG20L2, ISM2, ITFG1, ITGB6, ITIH4, ITPK1, JAML, JCAD, JHY, JMJD4, KANK1, KANSL2, KARS1, KATNIP, KCNA10, KCND3, KCNK5, KCTD19, KDM4C, KDM8, KIAA0319L, KIAA0586, KIAA0753, KIAA1328, KIAA1614, KIAA1671, KITLG, KLC2, KLF1, KLF11, KLHDC3, KLHDC4, KMT2C, KMT2E, KRT14, KRT19, KRT36, KRT84, L2HGDH, L3MBTL3, LAMA1, LAMA3, LAMC3, LARP1B, LATS1, LAYN, LCMT2, LCT, LDLRAD1, LEP, LEPR, LGALS12, LGALS3BP, LIG3, LINS1, LLGL1, LMTK2, LNPEP, LPIN1, LPO, LRP4, LRRC18, LRRC3, LRRC3C, LRRC56, LRRC63, LRRC66, LRRCC1, LRRK2, LSG1, LTBP1, LTF, LVRN, MAGI1, MAK, MAML2, MAN1A1, MAN2C1, MANSC1, MAP1B, MARF1, MAST1, MAST4, MATN4, MBOAT2, MC2R, MCCC1, MCF2L, MCM3AP, MCM9, ME3, MECR, MED9, MEGF6, MELK, MERTK, METTL26, MFAP3, MFHAS1, MGA, MGARP, MGAT4A, MIB2, MICU2, MIGA1, MITD1, MKI67, MLH3, MMP28, MNMIP1, MOK, MORC3, MPDZ, MPHOSPH6, MPHOSPH9, MPL, MPO, MPPE1, MROH2B, MRPL15, MRPS30, MRPS31, MRTFB, MSH3, MST1, MST1R, MTBP, MTHFR, MTRR, MTUS2, MYBBP1A, MYBPC2, MYBPC3, MYCL, MYCT1, MYO16, MYO18B, MYO1C, MYO1H, MYO5C, MYO9A, MYOCD, MYOF, MYOT, MYOZ1, MYOZ3, MYRF, N4BP2L2, NAP1L4, NAPEPLD, NARF, NASP, NAV3, NBEAL1, NCAPH, NCBP3, NCKAP5, NDRG1, NEK2, NEK4, NEMP2, NFATC2IP, NFX1, NIBAN1, NLRC3, NLRC5, NLRP3, NME8, NMUR2, NOD2, NOL11, NOTCH3, NOXO1, NPEPL1, NPHP4, NPR1, NPVF, NQO2, NRDE2, NSD3, NSUN2, NTN5, NUB1, NUP133, NUP210, NUP210L, NUP88, NUTM1, ODF2L, OGFR, OIP5, OIT3, OLFM4, ORC6, OS9, OSBPL7, OSGIN1, OSMR, OTOP1, OTUD3, OXR1, PACS2, PADI1, PADI4, PAH, PARD6B, PARP2, PBXIP1, PCARE, PCDH12, PDCD11, PDCD1LG2, PDCD6IP, PDE3B, PDE4A, PEAK1, PEBP4, PER1, PEX1, PEX14, PGCKA1, PGLYRP2, PHKG1, PHLDB2, PHLPP2, PHOSPHO2, PHRF1, PIEZO2, PIGG, PIGV, PIK3C2G, PITHD1, PKD1, PKHD1, PKLR, PLA2G10, PLA2G4D, PLA2R1, PLAA, PLB1, PLBD1, PLCD4, PLCH1, PLEKHA8, PLEKHG1, PLEKHG2, PLEKHG4, PLIN5, PM20D1, PMFBP1, PMPCA, PMS1, PMVK, POC1A, POC1B, POLA2, POLL, POLN, POP1, POU2AF2, PPM1E, PPM1F, PPOX, PPP1R10, PPP1R13B, PPP1R26, PPRC1, PPWD1, PRCP, PRDM1, PRDM13, PRODH2, PROS1, PRRC2B, PRRT3, PRSS27, PRUNE2, PSIP1, PSMG3, PTK2, PTPN6, PTPRB, PTPRN, PTPRZ1, PTX3, PUS10, PXMP4, QPCT, QRSL1, RALGAPA2, RASGEF1A, RASGEF1C, RB1CC1, RBKS, RBL2, RBM44, RDH12, RECK, RELCH, RELN, RESF1, RETREG2, REXO1, REXO2, RFFL, RFWD3, RFX7, RGR, RGS3, RHEBL1, RIF1, RIN1, RINL, RMP64, RNF151, RNF157, RNF17, RNF215, RNF32, RORC, ROS1, RPGR, RPGRIP1L, RPUSD3, RPUSD4, RRP1B, RSF1, RSPH6A, RSRP1, RTL9, RUSC2, RUSF1, SCAF11, SCAPER, SCCPDH, SCLT1, SCML2, SCN10A, SCN11A, SCO1, SCPEP1, SDC1, SDF4, SDK1, SEC16A, SEC16B, SEMA4B, SEMA7A, SENP6, SERPINF1, SERPINI2, SETD7, SETX, SFTPB, SFTPC, SGPP1, SGSM2, SH3D19, SHD, SHTN1, SIGLEC15, SIRAL2, SKIC3, SKOR1, SLA2, SLC13A2, SLC13A3, SLC16A14, SLC18A1, SLC22A14, SLC25A28, SLC27A1, SLC35E4, SLC38A10, SLC39A12, SLC39A4, SLC3A1, SLC41A3, SLC44A4, SLC51A, SLC5A8, SLC7A1, SLC9A1, SLCO1C1, SLIT1, SMARCA5, SMOC1, SMYD1, SMYD5, SNX11, SORBS3, SPART, SPATA6L, SPDL1, SPRTN, SPTA1, SPTY2D1, SRFBP1, SSH2, ST14, ST6GALNAC2, STAP2, STEAP4, STK10, STK33, STK36, STPG1, STRA6, STX3, STYK1, STYXL1, SUCO, SWT1, SYCP2, SYDE2, SYN2, SYNC, SYNE3, SYT16, SYTL1, SZT2, TACC2, TARBP1, TARS1, TASOR, TBC1D17, TBC1D2, TBC1D30, TBC1D31, TBC1D7, TBCCD1, TCL1A, TCOF1, TCTN3, TDG, TDRD1, TDRD7, TDRD9, TEDC1, TELO2, TEP1, TERF2, TET2, TEX11, TEX28, TFRC, TG, THADA, THBD, THEMIS, THEMIS2, THNSL2, THSD1, TICRR, TIFA, TIGD5, TIMELESS, TIMM29, TJAP1, TJP3, TLR3, TM7SF2, TM9SF4, TMEM116, TMEM175, TMEM218, TMEM219, TMEM41B, TMEM52B, TMEM81, TMEM97, TMPRSS15, TMPRSS7, TMPRSS9, TNC, TNF, TNFRSF1A, TNFRSF1B, TNRC18, TNS4, TOMM34, TONSL, TOPAZ1, TOPBP1, TOR1AIP1, TP53BP1, TPMT, TRAK2, TRANK1, TRARG1, TRIM45, TRIM67, TRIO, TRMT1, TRMT61A, TROAP, TRPM6, TRPS1, TRPV4, TSC22D2, TSEN54, TSGA10IP, TSLIG3C, TTC17, TTC21A, TTC21B, TTC3, TTC8, TTF1, TTI1, TTI2, TUBGCP2, TUBGCP3, TUBGCP4, TUBGCP6, TUT7, TXNDC11, TYK2, TYRO3, UACA, UBA7, UBASH3A, UBN1, UBXN1, UBXN10, UMODL1, UPK3B, URB1, USP1, USP36, USP42, USP43, VCF1, VGF, VIL1, VIPR1, VPS50, VWA5B2, VWF, WARS1, WDFY4, WDHD1, WDR27, WDR73, WDR76, WDR90, WDR97, WEE2, WNK3, WNK4, WRAP53, WRN, WWC1, XDH, XKR4, XPNPEP3, XRCC5, XYLT1, ZBTB24, ZBTB40, ZC3H12C, ZC3H14, ZC3H3, ZDHHC4, ZG16, ZHX3, ZMYM3, ZNF202, ZNF217, ZNF23, ZNF280D, ZNF318, ZNF408, ZNF451, ZNF503, ZNF518A, ZNF541, ZNF593, ZNF689, ZNF692, ZNF710, ZNF76, ZNF839, ZNFX1, ZSWIM2, ZSWIM3
Column: mmc6.xlsx-Table_S5-Unnamed_81

Genes (671): ABCB8, ABCC2, ABCC8, ABL1, ACADSB, ACOT8, ACOX2, ACP2, ACSBG2, ACSF3, ADAM17, ADAM19, ADAM8, ADAMTS20, ADD1, ADGRG2, ADORA2A, ADPGK, AFF3, AGRN, AHI1, AK9, AKAP11, AKAP8, ALPK2, AMACR, AMER1, ANKEF1, ANKRD10, ANKRD12, APBB1, APLF, APOB, ARHGAP20, ARHGAP36, ARHGDIG, ARHGEF19, ARHGEF2, ARMC9, ASAH1, ASPA, ASXL1, ATAD5, ATM, ATOSA, ATP12A, ATP7B, ATPAF2, AXL, B3GALNT2, B4GALT5, BCAR1, BCO1, BCO2, BDKRB2, BDP1, BIN1, BKGD, BLM, BLTP2, BMP5, BOC, BPI, BRD10, BST1, BTG4, C16orf86, C1QL1, C3orf52, C4BPA, C4orf50, C5orf22, C5orf34, C7, C8orf74, CA4, CACNA1G, CALCR, CAMK1G, CAST, CATSPER3, CATSPERD, CBR4, CC2D1A, CCDC14, CCDC174, CCDC178, CCDC191, CCDC71, CCDC73, CCDC88C, CCL1, CD163, CD3D, CD48, CD6, CD74, CD83, CD9, CDH1, CDH3, CENPN, CENPP, CENPU, CEP104, CEP128, CEP20, CEP350, CEP63, CEP85, CERS3, CERS4, CERS5, CFAP126, CFAP263, CFAP43, CHDH, CIT, CLCA1, CLDN14, CLEC4F, CLK4, CLNK, CLSTN1, CLSTN2, CMBL, CNGB1, CNNM4, CNOT10, CNOT11, CNTNAP4, COL17A1, COL3A1, COL4A2, COL4A5, COL4A6, COMP, COQ8A, CORO1B, CP, CPTP, CREB3L4, CRISPLD1, CRISPLD2, CRPPA, CRTC3, CRYBG1, CSF3R, CTNS, CTSW, CUBN, CUX2, CWF19L2, CYGB, CYP17A1, CYP7A1, DARS2, DBT, DCHS2, DDX10, DDX24, DENND1C, DENND4C, DENND5B, DEPDC1, DGKB, DMBT1, DNAAF5, DRC11, DRGX, DSC2, DSG3, DUOXA1, DYNC2I1, DYSF, E2F4, E2F8, EFHB, EFNA1, ELL3, ELMOD3, ELOVL7, ENDOU, ENPP3, EP300, EPG5, ERI2, ERMARD, ERN2, ESCO1, ESF1, ESPL1, ESYT1, ETS2, EVPL, EXO1, EXOC1, EXOC2, F8, F9, FAAH, FAM151A, FAM20C, FASN, FAT4, FBF1, FBP1, FBXO34, FBXO43, FBXO48, FBXO6, FCSK, FGA, FGD3, FGD4, FGD6, FHIP1A, FHIP2B, FIRRM, FKBP15, FNDC1, FNDC3A, FNIP1, FOSL2, FREM1, FRMPD4, FUS, FUT8, GABBR1, GABRA4, GAK, GAL, GANC, GAS2L2, GAS6, GATB, GCC2, GCM2, GDF2, GDPD3, GGNBP2, GK5, GLB1, GLE1, GLI1, GLI2, GLI3, GLP2R, GOLGA3, GOLGB1, GPATCH2L, GPATCH8, GPD1, GPR142, GPR152, GPR156, GPRASP2, GRHL2, GRN, GSTZ1, GTF2IRD1, GTF3C3, GUCY2C, HADHA, HAO2, HAUS3, HDAC5, HEATR3, HECW1, HESX1, HMGCL, HR, HSD11B1, HSD17B13, HSD17B2, HSDL2, HTR1A, HTT, HYLS1, ICAM2, ICAM5, ICE1, IDO2, IGF2R, IGSF23, IGSF8, IKBKE, IL17RD, IL20RB, IL33R, IL4, ILDR1, IMMP2L, IMPG2, INHBC, IRF1, ITGAE, ITPKC, ITPRIPL1, ITSN2, IZUMO1, JHY, JMJD1C, KCNQ3, KCTD19, KIAA0319L, KIAA1210, KIF13A, KIF19, KLHDC4, KLK6, KRT84, LAMA3, LAMC3, LAT2, LBP, LBR, LCT, LGALS3BP, LIFR, LIG1, LIG3, LIPK, LMO7, LMTK2, LMX1A, LPIN3, LRBA, LRRC25, LRRC3C, LRRC40, LRRC56, LRRC66, LRRK1, LRSAM1, LSG1, LSS, LTBP1, LTF, LUZP1, LVRN, LYAR, LYSMD2, MADD, MAK, MANSC4, MAP1A, MARCHF10, MARCO, MARS2, MAST4, MATK, MED14, MEGF6, MELK, MEP1A, METTL4, MICAL1, MIDEAS, MIIP, MIOX, MKI67, MLH1, MLH3, MLXIP, MMAB, MMP13, MOCOS, MPO, MRGPRF, MRO, MRPL15, MRPL27, MRPL32, MRPL35, MRPL58, MS4A2, MSRA, MSTN, MTCL1, MTMR3, MTMR4, MTTP, MVK, MYBBP1A, MYO18B, MYOC, NAA16, NCF1, NDUFAF2, NGLY1, NLRP3, NMI, NMUR1, NOC4L, NOD2, NOP10, NOP14, NOS2, NOTCH3, NOTCH4, NOXRED1, NPAT, NPC2, NRDE2, NRIP1, NSD1, NSMAF, NSUN6, NTN5, NUDT17, NUP210L, OCLN, OIT3, OPN4, OSCP1, OXTR, P2RX1, P2RX7, P2RY14, PACSIN1, PADI1, PADI2, PARP14, PARP9, PCSK7, PDE1C, PDE3B, PGBD5, PGC, PHIP, PHLDB2, PHOSPHO1, PIDD1, PIEZO2, PIMREG, PITPNM1, PKD1, PKHD1, PLA2G4F, PLAC8, PLAU, PLB1, PLBD2, PLEKHH1, PLEKHS1, PLIN4, PLOD3, PLTP, PLVAP, PLXNB2, PM20D1, PMEL, PML, POLK, POLN, PPARGC1B, PPP1R13B, PPP1R35, PPP1R3A, PPP1R42, PRAG1, PRAM1, PRC1, PRCP, PRR14L, PRSS38, PSMB4, PTGR1, PTPDC1, PYROXD2, R3HCC1, RAB11FIP3, RAB19, RACGAP1, RADX, RAG1, RANBP2, RASEF, RBBP8NL, RDH11, RDH5, RESF1, RETSAT, REV1, RIN3, RIPOR3, RMND1, RNASEL, RNF180, RNF182, RNF215, RNF6, RORC, ROS1, RPA3, RPAP3, RPL18A, RPUSD2, RRBP1, RSPH4A, RTTN, RUSC2, RWDD2B, RYR1, SACK1C, SAMD3, SAMHD1, SAP25, SASS6, SAV1, SBSN, SCAF11, SCEL, SCN11A, SCNN1B, SDHA, SDHC, SDR16C5, SEBOX, SEC16A, SEL1L2, SEL1L3, SERPING1, SETD2, SETX, SEZ6L, SFI1, SH3D19, SHANK2, SHOC1, SHROOM4, SI, SIPA1, SLA2, SLAMF7, SLC13A2, SLC14A2, SLC15A1, SLC1A1, SLC23A3, SLC24A4, SLC26A9, SLC27A2, SLC27A3, SLC27A6, SLC28A1, SLC2A6, SLC3A1, SLC4A1, SLC5A10, SLC5A12, SLC75A1, SLCO1C1, SMARCAL1, SMPD2, SNX8, SOHLH1, SORL1, SOX30, SPAG5, SPARCL1, SPIRE2, SPTA1, SPTB, SPTBN2, SPX, SPZ1, SRD5A3, SRPX2, SSC4D, STAB2, STAC, STAMBP, STARD6, STIL, STYK1, SULT4A1, SUSD1, SVEP1, SYCP2, SYNJ2, TAC1, TACC3, TBC1D17, TBC1D2, TBXAS1, TCEA2, TDRD6, TECPR2, TEPSIN, TESK2, TEX11, TEX14, TFF2, TFRC, TG, TGFBR3, TGFBRAP1, TGM3, THADA, THEM5, TIAM2, TIMM17A, TIMM22, TM6SF2, TMC5, TMCC3, TMEM161A, TMEM207, TMEM245, TMEM270, TMPRSS11A, TMPRSS15, TMTC2, TNS4, TOPBP1, TP53BP1, TPCN1, TPCN2, TPD52, TRANK1, TRMT61A, TSPOAP1, TTC39A, TUBD1, TUT7, TXLNA, TXNDC11, TXNRD2, UBE3D, UBE4B, UBXN11, UFSP2, UNC5CL, UQCRC1, URB1, UROC1, UTP15, UTP20, VAX2, VIL1, VPS13C, VPS4B, VTN, VWA5B2, VWF, WDR36, WDR97, WNK1, WNK4, WRN, XYLB, YJU2B, ZBBX, ZBTB37, ZCWPW1, ZFYVE16, ZNF12, ZNF142, ZNF185, ZNF23, ZNF292, ZNF438, ZNF451, ZNF697, ZNF804A, ZNF804B, ZNHIT2, ZNRF3, ZRANB3
Column: mmc6.xlsx-Table_S5-Unnamed_85

Genes (670): ABCB8, ABCC2, ABCC8, ABL1, ACADSB, ACOT8, ACOX2, ACP2, ACSBG2, ACSF3, ADAM17, ADAM19, ADAM8, ADAMTS20, ADD1, ADGRG2, ADORA2A, ADPGK, AFF3, AGRN, AHI1, AK9, AKAP11, AKAP8, ALPK2, AMACR, AMER1, ANKEF1, ANKRD10, ANKRD12, APBB1, APLF, APOB, ARHGAP20, ARHGAP36, ARHGDIG, ARHGEF19, ARHGEF2, ARMC9, ASAH1, ASPA, ASXL1, ATAD5, ATM, ATOSA, ATP12A, ATP7B, ATPAF2, AXL, B3GALNT2, B4GALT5, BCAR1, BCO1, BCO2, BDKRB2, BDP1, BIN1, BKGD, BLM, BLTP2, BMP5, BOC, BPI, BRD10, BST1, BTG4, C16orf86, C1QL1, C3orf52, C4BPA, C4orf50, C5orf22, C5orf34, C7, C8orf74, CA4, CACNA1G, CALCR, CAMK1G, CAST, CATSPER3, CATSPERD, CBR4, CC2D1A, CCDC14, CCDC174, CCDC178, CCDC191, CCDC71, CCDC73, CCDC88C, CCL1, CD163, CD3D, CD48, CD6, CD74, CD83, CD9, CDH1, CDH3, CENPN, CENPP, CENPU, CEP104, CEP128, CEP20, CEP350, CEP63, CEP85, CERS3, CERS4, CERS5, CFAP126, CFAP263, CFAP43, CHDH, CIT, CLCA1, CLDN14, CLEC4F, CLK4, CLNK, CLSTN1, CLSTN2, CMBL, CNGB1, CNNM4, CNOT10, CNOT11, CNTNAP4, COL17A1, COL3A1, COL4A2, COL4A5, COL4A6, COMP, COQ8A, CORO1B, CP, CPTP, CREB3L4, CRISPLD1, CRISPLD2, CRPPA, CRTC3, CRYBG1, CSF3R, CTNS, CTSW, CUBN, CUX2, CWF19L2, CYGB, CYP17A1, CYP7A1, DARS2, DBT, DCHS2, DDX10, DDX24, DENND1C, DENND4C, DENND5B, DEPDC1, DGKB, DMBT1, DNAAF5, DRC11, DRGX, DSC2, DSG3, DUOXA1, DYNC2I1, DYSF, E2F4, E2F8, EFHB, EFNA1, ELL3, ELMOD3, ELOVL7, ENDOU, ENPP3, EP300, EPG5, ERI2, ERMARD, ERN2, ESCO1, ESF1, ESPL1, ESYT1, ETS2, EVPL, EXO1, EXOC1, EXOC2, F8, F9, FAAH, FAM151A, FAM20C, FASN, FAT4, FBF1, FBP1, FBXO34, FBXO43, FBXO48, FBXO6, FCSK, FGA, FGD3, FGD4, FGD6, FHIP1A, FHIP2B, FIRRM, FKBP15, FNDC1, FNDC3A, FNIP1, FOSL2, FREM1, FRMPD4, FUS, FUT8, GABBR1, GABRA4, GAK, GAL, GANC, GAS2L2, GAS6, GATB, GCC2, GCM2, GDF2, GDPD3, GGNBP2, GK5, GLB1, GLE1, GLI1, GLI2, GLI3, GLP2R, GOLGA3, GOLGB1, GPATCH2L, GPATCH8, GPD1, GPR142, GPR152, GPR156, GPRASP2, GRHL2, GRN, GSTZ1, GTF2IRD1, GTF3C3, GUCY2C, HADHA, HAO2, HAUS3, HDAC5, HEATR3, HECW1, HESX1, HMGCL, HR, HSD11B1, HSD17B13, HSD17B2, HSDL2, HTR1A, HTT, HYLS1, ICAM2, ICAM5, ICE1, IDO2, IGF2R, IGSF23, IGSF8, IKBKE, IL17RD, IL20RB, IL33R, IL4, ILDR1, IMMP2L, IMPG2, INHBC, IRF1, ITGAE, ITPKC, ITPRIPL1, ITSN2, IZUMO1, JHY, JMJD1C, KCNQ3, KCTD19, KIAA0319L, KIAA1210, KIF13A, KIF19, KLHDC4, KLK6, KRT84, LAMA3, LAMC3, LAT2, LBP, LBR, LCT, LGALS3BP, LIFR, LIG1, LIG3, LIPK, LMO7, LMTK2, LMX1A, LPIN3, LRBA, LRRC25, LRRC3C, LRRC40, LRRC56, LRRC66, LRRK1, LRSAM1, LSG1, LSS, LTBP1, LTF, LUZP1, LVRN, LYAR, LYSMD2, MADD, MAK, MANSC4, MAP1A, MARCO, MARS2, MAST4, MATK, MED14, MEGF6, MELK, MEP1A, METTL4, MICAL1, MIDEAS, MIIP, MIOX, MKI67, MLH1, MLH3, MLXIP, MMAB, MMP13, MOCOS, MPO, MRGPRF, MRO, MRPL15, MRPL27, MRPL32, MRPL35, MRPL58, MS4A2, MSRA, MSTN, MTCL1, MTMR3, MTMR4, MTTP, MVK, MYBBP1A, MYO18B, MYOC, NAA16, NCF1, NDUFAF2, NGLY1, NLRP3, NMI, NMUR1, NOC4L, NOD2, NOP10, NOP14, NOS2, NOTCH3, NOTCH4, NOXRED1, NPAT, NPC2, NRDE2, NRIP1, NSD1, NSMAF, NSUN6, NTN5, NUDT17, NUP210L, OCLN, OIT3, OPN4, OSCP1, OXTR, P2RX1, P2RX7, P2RY14, PACSIN1, PADI1, PADI2, PARP14, PARP9, PCSK7, PDE1C, PDE3B, PGBD5, PGC, PHIP, PHLDB2, PHOSPHO1, PIDD1, PIEZO2, PIMREG, PITPNM1, PKD1, PKHD1, PLA2G4F, PLAC8, PLAU, PLB1, PLBD2, PLEKHH1, PLEKHS1, PLIN4, PLOD3, PLTP, PLVAP, PLXNB2, PM20D1, PMEL, PML, POLK, POLN, PPARGC1B, PPP1R13B, PPP1R35, PPP1R3A, PPP1R42, PRAG1, PRAM1, PRC1, PRCP, PRR14L, PRSS38, PSMB4, PTGR1, PTPDC1, PYROXD2, R3HCC1, RAB11FIP3, RAB19, RACGAP1, RADX, RAG1, RANBP2, RASEF, RBBP8NL, RDH11, RDH5, RESF1, RETSAT, REV1, RIN3, RIPOR3, RMND1, RNASEL, RNF180, RNF182, RNF215, RNF6, RORC, ROS1, RPA3, RPAP3, RPL18A, RPUSD2, RRBP1, RSPH4A, RTTN, RUSC2, RWDD2B, RYR1, SACK1C, SAMD3, SAMHD1, SAP25, SASS6, SAV1, SBSN, SCAF11, SCEL, SCN11A, SCNN1B, SDHA, SDHC, SDR16C5, SEBOX, SEC16A, SEL1L2, SEL1L3, SERPING1, SETD2, SETX, SEZ6L, SFI1, SH3D19, SHANK2, SHOC1, SHROOM4, SI, SIPA1, SLA2, SLAMF7, SLC13A2, SLC14A2, SLC15A1, SLC1A1, SLC23A3, SLC24A4, SLC26A9, SLC27A2, SLC27A3, SLC27A6, SLC28A1, SLC2A6, SLC3A1, SLC4A1, SLC5A10, SLC5A12, SLC75A1, SLCO1C1, SMARCAL1, SMPD2, SNX8, SOHLH1, SORL1, SOX30, SPAG5, SPARCL1, SPIRE2, SPTA1, SPTB, SPTBN2, SPX, SPZ1, SRD5A3, SRPX2, SSC4D, STAB2, STAC, STAMBP, STARD6, STIL, STYK1, SULT4A1, SUSD1, SVEP1, SYCP2, SYNJ2, TAC1, TACC3, TBC1D17, TBC1D2, TBXAS1, TCEA2, TDRD6, TECPR2, TEPSIN, TESK2, TEX11, TEX14, TFF2, TFRC, TG, TGFBR3, TGFBRAP1, TGM3, THADA, THEM5, TIAM2, TIMM17A, TIMM22, TM6SF2, TMC5, TMCC3, TMEM161A, TMEM207, TMEM245, TMEM270, TMPRSS11A, TMPRSS15, TMTC2, TNS4, TOPBP1, TP53BP1, TPCN1, TPCN2, TPD52, TRANK1, TRMT61A, TSPOAP1, TTC39A, TUBD1, TUT7, TXLNA, TXNDC11, TXNRD2, UBE3D, UBE4B, UBXN11, UFSP2, UNC5CL, UQCRC1, URB1, UROC1, UTP15, UTP20, VAX2, VIL1, VPS13C, VPS4B, VTN, VWA5B2, VWF, WDR36, WDR97, WNK1, WNK4, WRN, XYLB, YJU2B, ZBBX, ZBTB37, ZCWPW1, ZFYVE16, ZNF12, ZNF142, ZNF185, ZNF23, ZNF292, ZNF438, ZNF451, ZNF697, ZNF804A, ZNF804B, ZNHIT2, ZNRF3, ZRANB3
Column: mmc6.xlsx-Table_S5-Unnamed_86

Genes (13): CDH23, COL4A3, DIAPH1, GJB6, LHFPL5, LOXHD1, OTOA, OTOF, PJVK, SLC17A8, SLC26A5, SLC52A3, TMIE
Column: mmc7.xlsx-Table_S6-Table_S6_Convergent_sites_in_hearing-related_genes_between_different_branches_across_27_mammals_based_on_the_maximum_parsimony_method_Related_to_Figure_1; mmc7.xlsx-Table_S6-Unnamed_1
Caption: those based on the maximum likelihood ancestral reconstructions, further supporting our conclusion (Figure S3; **Table S6. Convergent sites in hearing-related genes between different branches across 27 mammals based on the maximum parsimony method, related to Figure 1**)  Table S6. Convergent sites in hearing-related genes between different branches across 27 mammals based on the maximum parsimony method, related to Figure 1

Genes (8): COCH, MYO15A, OTOA, OTOF, OTOG, TECTA, TMPRSS3, TSPEAR
Column: mmc7.xlsx-Table_S6-Unnamed_3; mmc7.xlsx-Table_S6-Unnamed_4; mmc3.xlsx-Table_S2-Unnamed_15; mmc3.xlsx-Table_S2-Unnamed_16

Genes (16): CDH23, CLRN1, CNTN5, COCH, COL2A1, COL4A3, EML2, KCNQ4, LOXHD1, NIPBL, OTOF, PCDH15, SLC26A5, TMC1, TMIE, USH1C
Column: mmc7.xlsx-Table_S6-Unnamed_6; mmc7.xlsx-Table_S6-Unnamed_7; mmc3.xlsx-Table_S2-Unnamed_20; mmc3.xlsx-Table_S2-Unnamed_21

Genes (14): CDH23, CLIC5, DIAPH1, KIT, LOXHD1, OTOF, PCDH15, PGAP1, PJVK, SLC26A5, SRRM4, TMC1, TMPRSS3, USH1C
Column: mmc7.xlsx-Table_S6-Unnamed_12; mmc7.xlsx-Table_S6-Unnamed_13; mmc3.xlsx-Table_S2-Unnamed_10; mmc3.xlsx-Table_S2-Unnamed_11

Genes (9): CDH23, CLIC5, MYO15A, MYO1A, OTOA, OTOG, SRRM4, TECTA, TSPEAR
Column: mmc7.xlsx-Table_S6-Unnamed_21; mmc7.xlsx-Table_S6-Unnamed_22

Genes (7): COCH, GJB6, KIT, LOXHD1, MYO15A, NAV2, SLC26A5
Column: mmc7.xlsx-Table_S6-Unnamed_24; mmc7.xlsx-Table_S6-Unnamed_25; mmc3.xlsx-Table_S2-Unnamed_45; mmc3.xlsx-Table_S2-Unnamed_46

Genes (5): DNM1, LRP2, SLC17A8, SLC26A5, TECTA
Column: mmc7.xlsx-Table_S6-Unnamed_30; mmc7.xlsx-Table_S6-Unnamed_31; mmc3.xlsx-Table_S2-Unnamed_35; mmc3.xlsx-Table_S2-Unnamed_36

Genes (7): CDH23, LRP2, OTOA, OTOF, OTOG, P2RX2, SLC52A3
Column: mmc7.xlsx-Table_S6-Unnamed_39; mmc7.xlsx-Table_S6-Unnamed_40

Genes (5): ATP6V0A4, CACNA1D, NAV2, SLC17A8, SRRM4
Column: mmc7.xlsx-Table_S6-Unnamed_42; mmc7.xlsx-Table_S6-Unnamed_43; mmc3.xlsx-Table_S2-Unnamed_75; mmc3.xlsx-Table_S2-Unnamed_76

Genes (11): CCDC50, CDH23, CDKN1B, MYO3A, NIPBL, OTOG, OTOR, SLC52A3, TMIE, TMPRSS3, TSPEAR
Column: mmc4.xlsx-Table_S3-Table_S3_Divergent_sites_in_the_hearing-related_genes_between_different_branches_across_27_mammals_Related_to_Figure_1; mmc4.xlsx-Table_S3-Unnamed_1; mmc9.xlsx-Table_S8-Table_S8_Divergent_sites_in_the_hearing-related_genes_between_different_branches_across_27_mammals_the_maximum_parsimony_method_Related_to_Figure_1; mmc9.xlsx-Table_S8-Unnamed_1
Caption: genes between dolphin (branch I) and the LCAB (branch III) (Tables S1, S2, and **S3**)  Table S3. Divergent sites in the hearing-related genes between different branches across 27 mammals, related to Figure 1

Genes (23): ATP2B2, ATP6V0A4, CDH23, CDKN1B, CEACAM16, CHRNA9, CNTN5, COL11A1, COL4A3, DCDC2, ESPN, LOXHD1, MYO15A, MYO3A, NIPBL, OTOF, OTOG, PCDH15, PJVK, SLC17A8, TUB, USH1C, ZNF354A
Column: mmc4.xlsx-Table_S3-Unnamed_10; mmc4.xlsx-Table_S3-Unnamed_11

Genes (25): ATP6V0A4, CCDC50, CLIC5, COL4A3, CRYM, ESPN, GJB2, GRXCR2, HOMER2, ICAM1, KCNQ1, LRIG1, MYO15A, MYO1A, MYO3A, MYO3B, MYO6, NIPBL, OTOG, SLC26A4, SOD1, SRRM4, TECTA, TMPRSS3, TUB
Column: mmc4.xlsx-Table_S3-Unnamed_15; mmc4.xlsx-Table_S3-Unnamed_16

Paper: PMC8980745 (part 24 of 35)
